Paper: PMC11741597
Gene lists read by software from the paper's tables and supplementary files (Rummagene). Names were converted to human gene symbols, whatever the organism studied; row order is not kept.

Column: pone.0317738.s001.pdf-0-Name
Genes (18): ADCY1, ADORA2A, ADRB1, ADRB2, ADRB3, AKT1, ATP1A1, CHRM2, CHRNA7, DRD1, FGF1, FGF2, HTR2A, PIK3CA, ROCK1, ROCK2, TNNI3, VEGFA
